Gene lists read by software from the paper's tables and supplementary files (Rummagene). Names were converted to human gene symbols, whatever the organism studied; row order is not kept.

Genes (500): AKNA LAG3 TMED5 DEFA4 MT1A TNIP3 SRM TMEM126B SKAP2 PNRC2 SLC40A1 NOC3L TNFRSF1B TAX1BP1 GLO1 DPM1 FKBP8 KPNA3 FOXN2 TAGLN2 IFI35 SUB1 S100A12 IMPA1 TMEM14B CYP1B1 CTSA ARL5A RBM25 ANXA1 MGRN1 HLA-A SRRM2 NOL10 RGS18 KIR3DL2 COXFA4 TIMP1 ZBTB40 UBE2O CMPK1 HIGD1A SLPI RPL9 PCNP ASCC2 ESAM PPP2R1A RPL39 RBX1 GZMH GNG10 MX2 PPP2R5A AKAP8L RAB8B RBPMS2 ATF5 TBK1 RPL7 LAMP1 THOC7 NRGN DEK IFITM2 ATP11B CSK OSBP2 ANKRD12 TMEM181 BCL2L1 ACTN4 ANXA6 VAMP7 ERH PDLIM1 SRPK1 MCOLN1 CNIH4 REEP5 CAPNS1 LEMD3 ATP1B2 RAP2C ARGLU1 CFAP68 CUL5 AP1S2 RAB31 MED25 UBE2Q2 CCT2 ZFPM1 ELAPOR1 ARG1 EEF2 NCR3 HBM LYST CHD4 AKR1C3 SF3B4 CD8A NUCB1 DRAP1 BOK RTKN2 NDUFS4 CGRRF1 ZDHHC17 PTEN ITGA2B GPR160 TFRC LCP1 RBIS ZBTB33 WBP2 NCSTN DGAT2 MCM3 CLEC4A RPS18 PFDN5 ZNF25 ZNF683 RABEP1 VWCE CSNK1G2 SMAP2 PCMTD1 TMEM158 SMOX ELOVL5 AATF FPR3 GZMM KYNU CD52 HSP90AB1 UBE2N CD7 PTGS2 TMC6 SERBP1 CHD1 NDUFB2 DEFA3 RUNDC3A PCMT1 LARP7 RPS27L STIM1 PILRA ACTR2 CD300LB BLK ZNF277 MARK2 USP38 ZNF319 AQP10 GLRX CYBRD1 LMBRD1 EVI2A MTPN CDC40 ITGB7 CNNM3 ARHGDIA CLIC3 ICOS DOCK5 CAPZB MYO1G GNAI2 PPP1R10 AP2M1 SLC25A37 GNB2 MBD4 TXN RBM42 TSPAN5 PARP1 SND1 GIMAP2 CDC50A GNG7 LY6E WARS1 GYG1 USP15 RALY TMEM71 CREG1 PSAP C11orf71 CLEC16A TSC22D2 SLTM NCOA7 NETO2 SLC45A3 ACTN1 EHMT2 NR3C2 IRF9 C5orf15 TXNIP TNIP1 ALOX12 TMED2 TPT1 TPP1 PAQR7 LYPD2 OSBPL8 SLMAP PSMA6 SAFB2 CMTM6 RNF213 CRBN CD58 RCBTB2 VCAN TNFRSF10C SULT1B1 POLR2A RPS15A SCAP UBL3 RAP2A MRPL22 MTMR6 CLDND1 DBI CLEC5A SAMSN1 CCDC86 CLEC4D CSF3R IL2RG NDUFB3 RPL27 CD27 RBM38 ASNSD1 RPL34 SLC38A2 CHD8 CD37 VCPIP1 PIM1 GDI1 MTDH ACTR6 PPP1R2 RAB10 CX3CR1 CPD SMARCB1 ZNF26 HINT1 RPL35A PPP1CB UCP2 TOMM7 SEC14L1 CHUK ZRANB2 KCTD13 SCRN1 TRAM1 LSM1 GPR65 CD40LG VPS29 FTO RABGAP1 RPL23 DR1 MCEE RPL17 SHOC2 BRPF1 ZMPSTE24 CAMP MS4A6A ZYX PPP1CC FAM107B RPLP0 HSPB1 H4C3 ACRBP PRPF19 MKLN1 NAPA PPP1R14A CAPZA2 YPEL5 MYO1F REXO1 RDX STX6 COX7A2 EIF1AY RAB5A SHKBP1 LRP10 PID1 HEBP2 CSF1R CHURC1 SLC25A46 BNIP3L PI4KB PTCRA MAP1S SPTAN1 TMCO1 GNLY MSN OS9 DDX24 ZFR BNIP2 ADIPOR1 EGR1 IRAK3 CNN2 CHRNA2 RANGAP1 CTSW RBM12B PACS1 LLGL1 S100A8 DOCK11 VBP1 PPP2R3C DLGAP4 INTS3 S100P IFNGR1 FBXO30 SNRPG CTSG RPL31 COX7C DENND1C TP53INP1 SNAP25 NCKAP1L APBB1IP BTLA NKG7 PRMT2IP MNT DPP3 PRKAB2 CRLS1 CYB5R4 SMAD5 UTY RAD9A HCFC1 PLA2G7 SLC35A1 KLRB1 ARL8B FAM111A LY96 TMEM40 ZNF518A RSBN1 PJA2 SAMD4B CD3E DNAJA1 ADA ATIC WAS RFX1 GNA13 CCL5 SH3BGRL3 TMEM123 ANPEP ZBED5 HDC RCOR3 TMEM126A OXR1 MAP3K11 FAU BSG CAMLG H3C10 COX7B PRAM1 RPL5 PSMA4 CLNS1A GALNT3 RPL26 SORL1 DERL1 CD48 LMF2 GATAD2B PRF1 TIPARP CALR MBNL1 FEM1C TRIM38 KLHL2 LRG1 RAB8A YTHDF3 SLC36A4 CFL1 ANGEL2 PLEKHF1 SLK PAPOLA PTGER2 SMCHD1 RNF10 CHMP5 RALA SUZ12 IL2RB SNX10 SPOCK2 SSR1 SRP14 FBXL5 VPS26A RNF19B GDPD5 DCP2 GMFB BMI1 ANKRD49 UBLCP1 ANXA3 CD74 CDKN1C TNFRSF1A RPL15 BTBD10 VPS36 F5 EOMES ITGAL PRPF8 GP1BA BTAF1 PPP1CA RPS9 PVALB TREML1 TLN1 PRKAR1A SAMD9 LEPROTL1 TERF2 TMEM14C ZNFX1 HCFC2 COMMD6 VEZF1 VPS4B SNX22 KLF2 TOMM20 GP9 PRICKLE4 BAZ2B TOR1AIP1 FUCA1 GDI2 ITGAE PHF5A SASH3 NR1D1 XPC TBC1D10B SS18L2 ISLR WDFY1 SF3B3 CLK1 GPSM3 STXBP2
Column: 12888_2026_7918_MOESM3_ESM.xlsx-Sheet1-Table_S5_502_differentially_expressed_genes_were_identified_based_on_the_mereged_database

Paper: PMC13023209
